Source: Rummagene, which extracts columns of genes from supplementary tables. Genes are given as human symbols even where the study used another organism, and not in the table's order.

Genes (37): NYX SACK1H BCL2L11 PDXK CHRNA10 PLAGL1 YBEY FOXK2 DUS2 RDH10 UBN1 CTU1 STK11 UPB1 CBFB ANKH PC CHST13 SMARCA4 PML LYPD6 SBF2 USP35 ZBED3 SH2B3 ZFHX3 DUSP5 ZNF853 MEST SRCIN1 IGF2 ZNF706 PARD3B WRNIP1 UBTF GNAS TPM1
Column: oncotarget-06-44877.nxml--Symbol
Caption: distinguishing HBV- from mock-treated PHH. However, when analyzing separately each time point, we found 4**2**  Differentially methylated regions (DMRs) after one day of HBV infection of primary human hepatocytesMESTPLAGL1GNASSBF2ANKHRDH10UPB1WRNIP1IGF2CHRNA10FOXK2UBTFPDXKUBN1USP35TPM1CBFBCHST13DUS2SRCIN1DUSP5ZBED3NYXPARD3BSH2B3ZNF853LYPD6ZFHX3BCL2L11SMARCA4YBEYCTU1ZNF706PCFAM83HPMLZNF767PBMS1P20STK11

Paper: PMC4792598
